Paper: PMC9203697
Gene lists read by software from the paper's tables and supplementary files (Rummagene). Names were converted to human gene symbols, whatever the organism studied; row order is not kept.

Column: Table_2.docx-0-Name
Caption: between the C1 and C2 subtypes after filtering data according to a threshold ( **Table S2**)  Click here for additional data file
Genes (569): FAM20C, GLI2, VCAN, CCN4, RNF144A, RARRES2, FOXS1, SHISAL1, BOC, COL14A1, SCARF2, P3H3, HSPB8, CPE, OLR1, COL16A1, MS4A4A, CLIP3, COL18A1, PDPN, LRRC17, ZNF469, CNRIP1, RTL8B, CHST3, HAND2, FNDC1, GPNMB, JCAD, TMEM200B, PDE3A, LUM, GNAO1, TNFAIP6, FMO1, TNS2, CLMP, NTM, TIMP1, VGLL3, OGN, THBS4, A4GALT, GPX8, F13A1, COMP, MGP, PTPRS, COL11A1, PRSS23, ADAMTS2, MMP2, WNT2, THBS2, CCDC80, ATP2B4, ANTXR2, PDLIM3, PRELP, PI16, C3, MYOCD, PBX3, CHRDL1, SPEG, ARSI, ARHGEF17, ECRG4, TUBA1A, ID4, CACNA2D1, CD248, PRKD1, DZIP1, VSIG4, RAI2, RUNX1T1, ADAMTS10, DPT, SGCE, PALLD, SDC2, TAFA5, ZCCHC24, SULF1, SLIT3, RAB23, CPXM2, MXRA5, SEMA3C, BICC1, AMOTL1, VASN, SFRP4, C1QTNF3, FRMD6, HOPX, PGM5, CCN1, CMTM3, MXRA8, SH3RF3, MYH11, SMTN, ASPN, PCDH7, DCLK2, GPR68, LZTS1, FZD1, VIM, ADAMTS12, NIBAN1, CYP1B1, HIC1, MEOX2, ARL4C, RGMA, RHOJ, PLPPR4, MEDAG, DUOXA2, CSDC2, LIMS2, CALD1, GLI3, COL8A2, CYBRD1, MAFB, EFEMP1, MRAS, AXL, SMOC2, EDNRA, SYNM, CAV1, ITGA11, DIO2, HSPB6, ADH1B, PDE1A, CACNA1H, TUBB6, DCHS1, TMEM119, POSTN, PDGFC, GAS7, SCG2, CDC42EP3, OLFML3, CDH11, CD109, POPDC1, LOXL1, CTHRC1, CH25H, ZNF521, IGFBP6, KCNMA1, TPM2, PLSCR4, MAP1B, PLEKHO1, ADAM33, DPYSL3, GJA1, MEIS3, FSTL3, FHL1, PHLDB2, PHLDA3, FBXL7, SPON1, MN1, NHSL2, SORBS1, COL1A1, NREP, P4HA3, CAP2, TACR2, TAGLN, RSPO3, CSF1R, SH3PXD2B, DOK5, PRKG1, ABI3BP, EML1, KCNJ8, SGCD, RASL12, INMT, MFAP4, MYH10, SERPINF1, SERPINE2, MMP11, LSAMP, PDZRN3, AOX1, INHBA, SERPINE1, CCL19, DEPP1, MFGE8, ANGPTL1, CNN1, FIBIN, HTRA1, EVC, BPIFB1, TPM1, COL10A1, ENOX1, PLXNC1, SRPX, FGF7, ZEB2, PDLIM7, CCL20, NFATC4, ITGA5, ITGA1, ADAMTS1, TMEM47, SLIT2, MFAP2, DCN, FBLN5, ELN, THBS1, CRYAB, SPP1, LRRC32, LOX, CAVIN1, SYNPO2, ITGA7, MMP19, TNXB, TWIST2, CPXM1, COL8A1, APOE, PCOLCE, GUCY1A1, EHD2, UCHL1, NNMT, C4A, SPARCL1, DKK3, MSC, ST6GALNAC5, SIX2, ROR2, APOD, C1R, ZNF423, SFRP2, PRICKLE2, COL6A2, GNB4, MFAP5, ANTXR1, LTBP1, FMOD, FMO2, PDK4, CPED1, CAVIN2, AKT3, COL15A1, GXYLT2, MRC2, MAP1A, CERCAM, TIMP2, KIRREL1, C1QTNF1, DDR2, NPTXR, PSD, CACNA1C, GAS1, MYL9, PRRX1, WWTR1, RERG, GLI1, SYT11, AEBP1, PPP1R12B, GLT8D2, CILP, MYLK, WNT9A, ARMCX2, TREM2, FN1, S1PR3, GFPT2, FRZB, IGFBP4, ISLR, ECM2, COL1A2, CD163, EFS, NOTCH3, CSPG4, PRSS2, COL3A1, EMILIN1, COL6A1, REG3A, PRUNE2, SOD3, HSPB7, SMAD9, HSD11B1, KCNMB1, ANGPTL2, DNAJB5, FERMT2, CTSO, EPHA3, COL12A1, RASSF8, A2M, C8orf88, GALNT15, SNAI2, IGFBP7, SLC22A17, LTBP2, ZFPM2, ANXA6, COPZ2, MARVELD1, ZNF853, GLIS2, SLC24A3, MOXD1, PTGER3, PMP22, PLN, C14orf132, NAP1L3, SPARC, NXN, FLNA, FLNC, MPDZ, LCN2, MXRA7, EFEMP2, ASB2, PLXDC2, FBXO32, IL1R1, KCNE4, CDK14, EGR2, CLIC4, DUSP1, SFRP1, CAVIN3, NDN, LGALS1, CCN2, THY1, ADAM12, C5AR1, CFD, TENM4, NCS1, CCDC69, GEM, BMERB1, BGN, FOXF1, KCTD12, CCL21, ATP8B2, CHRDL2, VSTM4, LAYN, PLIN4, NRP2, AMIGO2, NLGN2, NOX4, PLPP7, CRISPLD1, RAB3IL1, LGI2, PALM, RGS4, RNF150, COL5A1, CRISPLD2, SHISA3, GREM2, COL5A2, RBPMS2, CLEC11A, IGFBP5, CXCL12, PXDN, GYPC, LAMA4, VEGFC, CCL2, ACTG2, ADAMTS8, SSPN, GLIPR1, NR2F1, TMOD1, NUPR1, ACTA2, LRRC15, SYNC, LAMA2, RRAD, HEG1, SELENOM, FILIP1L, ADGRA2, ISM1, PDGFRA, C4B, PCDHGB7, SGCA, TNFSF4, CST2, AOC3, FBLN1, FABP4, RCN3, DAAM2, TNS1, SRPX2, FCGR2A, COLEC12, PODN, CYP7B1, LMOD1, PDLIM4, DIXDC1, RFTN1, ADAM19, CCL11, C3AR1, LDOC1, ZEB1, KIAA1755, BARX1, OMD, COL6A3, GUCY1B1, FZD8, LRRN4CL, SYNDIG1, RBMS3, MMP14, MATN3, RAB31, C1S, DES, MRGPRF, ANOS1, CFH, ACKR1, MSRB3, HTRA3, SSC5D, NGFR, TGFB1I1, JAM3, FAP, RCAN2, AKR1B10, STON1, CTSK, MSR1, OLFML1, ABCC9, IGFBP3, CES1, TGFB3, RECK, SPOCK1, COX7A1, FCGR3A, TWIST1, FGL2, TSPAN2, GGT5, DLC1, DACT3, FILIP1, SVIL, PCDHGC3, FAM180A, TIMP3, SPON2, CYS1, SELP, POPDC2, FBN1, FSTL1, AHNAK2, ITGBL1, ADCY5, AKAP12, JAM2, ITGA9, TGFBI, TCEAL7, PDGFRB, FGFR1, TSHZ3, SMIM3, EPDR1, C7, IRAG1, JPH2, CSRP1, NID2, COL4A2, LHFPL6, GREM1, PDGFRL, DACT1, NTN1, SERPING1, TENM3, GPC6, FBLN2, KLF9, HMCN1, SCARA3, FPR3, CNTNAP1, KANK2, BNC2, PODNL1, IGF2, GASK1B, PKD2, CCDC8, ARHGEF25, FXYD6, C11orf96, NEXN, CST1, SYDE1, DKK2, TNC, HEYL, OLFML2B, PTGIS, SVEP1, ALDH1A3, SORCS2

Column: Table_1.docx-0-Name
Caption: set was obtained from CancerSEA (13), which included a total of 97 genes ( **Table S1**)  Click here for additional data file
Genes (97): PNN, AMD1, POSTN, THY1, SNAI2, COL5A2, LAMB1, H2AZ1, C1QB, COL5A1, TUBB, ADAM12, HNRNPDL, GREM1, AKR1B1, SLC25A5, EDNRA, CLEC4A, HNRNPM, OLFML2B, IFI30, PSMA2, RGS4, CSE1L, COL3A1, PLAU, PRRX1, LAMC1, COL11A1, TNFAIP6, PDGFRB, TGFBI, LRRC17, CDH11, TXNDC9, GNAS, MXRA5, ITGBL1, LUM, BAG1, MMP2, HNRNPU, FN1, INHBA, YBX1, CRISPLD2, FAP, WWTR1, DDX5, HSD17B4, VCAN, AEBP1, SPOCK1, BGN, UBE2V2, LRRC15, TP53I3, SEPHS2, LOX, COL10A1, FBN1, CCN1, NDUFB7, COPZ2, MFAP5, CEMIP, ASPN, ATP5PB, COL6A3, CALD1, CAPG, NID2, THBS2, CKS2, NOX4, TMEM158, PSMB4, PPIC, CCNE1, LGALS1, COL1A2, NUAK1, COMP, RALY, COL1A1, CBX1, CTSK, RRAS2, CKS1B, PROS1, HMGB2, COL6A2, HEY1, LOXL2, DAB2, MMP11, TUBB6

Column: Table_3.docx-0-Name
Caption: between the C1 and C2 subtypes revealed that 32 genes correlated with prognosis ( **Table S3**)  Click here for additional data file
Genes (32): ADAM12, MATN3, MFAP2, CTHRC1, WNT2, COL10A1, ADAMTS12, AMIGO2, OLR1, VCAN, SERPINE1, GASK1B, TENM4, RNF144A, SPARC, GPX8, GPNMB, NOX4, MMP11, CD109, FAP, COL5A2, TNFAIP6, LOX, CST2, COL11A1, PXDN, NREP, POSTN, INHBA, EDNRA, NID2
